Paper: PMC8574815
Gene lists read by software from the paper's tables and supplementary files (Rummagene). Names were converted to human gene symbols, whatever the organism studied; row order is not kept.

Column: fpls-12-754823.nxml--Unnamed_1
Genes (11): BBS9, C12orf57, C2, C3, C4A, C5, C6, C7, C9, PLAC8, SUPT20H
